Paper: PMC4560354
Source: Rummagene, which extracts columns of genes from supplementary tables. Genes are given as human symbols even where the study used another organism, and not in the table's order.

Column: v1.xml-Table_3-A_TraceRNA_sequence-based
Genes (20): FNDC3B NOVA1 SCN2A TET2 QKI RSBN1 CPEB2 PPP6C USP15 ARK2N BICRAL ZFHX3 OTUD4 NAA15 CILK1 BCL11A LEMD3 SUZ12 ST18 PAN3

Column: v1.xml-Table_3-Unnamed_3
Genes (20): BICRAL CSNK1G3 USP15 NAB1 ZFX CNOT6 TBL1XR1 SOCS5 ARF6 RPS6KB1 GSPT1 NIPBL ELL2 PPP6C RPS6KA3 CD2AP RBM12 MED14 CBFB RAD23B

Column: v1.xml-Table_3-Unnamed_7
Genes (19): ONECUT2 ZEB2 TNRC6B ANKRD52 CLCN5 OTUD4 TET3 NUFIP2 CPEB4 ZBTB34 ATXN1 BNC2 NFAT5 BACH2 AFF1 CELF2 ZFHX4 KLF12 NFIB

Column: v1.xml-Table_5-Unnamed_0
Genes (17): WAPL RNF44 NOL4L SKI UBE2Z NIPBL G3BP2 DDX3Y DDX3X MYT1L RUNX1 MAP2 BICRAL E2F3 CTTNBP2NL CTDSPL2 MIER3

Column: v1.xml-Table_5-Unnamed_3
Genes (20): MAX ARL3 ALCAM FOXP1 BSN NRIP1 MIER3 CPEB3 FCHO2 KAT6A ZBTB4 RUNX1 STRBP NOVA1 OTUD7B KCNMA1 BTRC SP1 CTDSPL POMGNT1
